Source: Rummagene, which extracts columns of genes from supplementary tables. Genes are given as human symbols even where the study used another organism, and not in the table's order.

Genes (21): APLNR, F3, PLAAT4, AEBP1, GFAP, AQP4, AQP1, LONRF3, ITGB4, RELN, TNC, SERPINA3, RXRG, CCDC80, ADIRF, CAPG, FOS, PLCE1, NDNF, CD99, IGF1
Column: nlaf078.nxml-Table_1-Gene

Paper: PMC12531484
